Paper: PMC5840283
Source: Rummagene, which extracts columns of genes from supplementary tables. Genes are given as human symbols even where the study used another organism, and not in the table's order.

Column: data_sheet_1.XLSX-SuppTable_3-PhagoptosisList
Caption: Click here for additional data file
Genes (10): C1QA, C1QB, C1QC, ITGAM, ITGAV, ITGB3, LRP1, MERTK, SIRPA, TYROBP
